Paper: PMC7055126
Source: Rummagene, which extracts columns of genes from supplementary tables. Genes are given as human symbols even where the study used another organism, and not in the table's order.

Column: 12964_2019_504_MOESM2_ESM.xls-hyper_Test_vs_Control-GeneName
Caption: iECICs had 174 protein-coding genes with extensive hydroxymethylation modifications (log2FC > 1.0; p-value< 0.001) (**Supplementary hMeDIP-Seq**)  Additional file 1. The results of hMeDIP-Seq assay
Genes (132): DUSP9, USP17L5, SPANXA2, ETFB, PAGE1, ENTPD2, EMD, FTSJ1, PABPC1L2A, FMR1, ZNF558, DEFB130A, PCDH19, SLC4A2, GPR101, PLXNB2, SPRY4, AVPR2, PXMP2, SLC25A14, MB, CCDC120, HPRT1, NRK, TBC1D8B, CT45A7, USP17L26, ZNF41, NKRF, ZNF630, YIPF6, PNMA6A, MDFI, HTATSF1, PDPK1, USP17L28, CACNA1F, ATP6AP1, GRIPAP1, H2AB2, DHRS7C, PGRMC1, GAGE2A, GAGE12I, SLC27A3, CCL4L2, MAOA, SOX7, TAB3, MAMLD1, USP17L12, MAGED2, PJA1, WNK3, FAM156A, FAM120C, TRO, ASMTL, USP17L24, IRX1, USP27X, LRRC55, GAGE2D, PPP1R3F, LUZP4, GAGE1, PPFIA4, USP17L25, GDI1, IPO13, EXTL1, MAGED4B, FGF20, CSAG3, HDAC6, DCAF12L1, USP17L30, MAGED4, HOXC10, USP17L21, TTC7B, CTBP2, LDOC1, SASH3, GAGE12B, NAT14, F8A2, GAGE13, SPANXN2, DLG3, MAGIX, MMP11, SNX12, USP17L29, GPC4, USP17L27, SLC25A53, FLT4, EOLA2, IRAK2, TSPYL2, SSX4B, SLC38A5, TTYH1, ZNF282, IGBP1, CECR2, NEXMIF, CYP2D6, F8A3, GAGE2C, UPK3B, GTSE1, GAGE12J, PRAF2, FGD1, SYP, KIF1C, PCSK1N, XAGE3, EOLA1, SPACA5B, KCND1, SPANXA1, FBXO24, MPC1L, QRICH2, NRN1, ZNRF4, GPR50, CDK16, GAGE2B

Column: 12964_2019_504_MOESM2_ESM.xls-hypo_Test_vs_Control-GeneName
Caption: iECICs had 174 protein-coding genes with extensive hydroxymethylation modifications (log2FC > 1.0; p-value< 0.001) (**Supplementary hMeDIP-Seq**)  Additional file 1. The results of hMeDIP-Seq assay
Genes (1552): P2RY6, HMG20B, USP17L27, NPEPPS, SLC4A1, SLC8A2, ACOX1, CLCN1, PI16, ARHGAP23, MAP2K5, ATP6V1H, ANHX, CIMIP6, MOV10L1, RPS13, PCDHA2, LYPD2, ARL6IP1, KLHDC7B, IL17REL, SYCE1, BCAR3, DNAJC12, SLX1A, TRIM4, RARB, ITLN1, LDB2, PAPOLB, TRIM45, ZNF492, ADCY6, USP49, PCDHA13, NPRL3, HCRTR2, RCOR3, ADAP1, SLC75A1, NIBAN1, MISP, FAM120B, CR1L, HSBP1L1, TTC7B, CCL28, NUP35, BASP1, HLTF, NECTIN2, UQCC1, FGD3, SACK1A, GLI2, OR6C75, FOXD4L4, TBC1D10A, NSD3, OR13C9, AP1S3, FCSK, CHMP2A, KRT8, NECAP2, SLC67A1, SACK1F, PCDHB9, MIGA1, ENGASE, PIAS1, TLR4, PPDPF, TCF25, VDAC3, NPFFR2, GPR155, RSPH9, TLE2, KLHL9, CYB5R1, DIRAS1, MCTP2, NECAB2, GLCE, CTSZ, TRIM74, SACK1G, UNC13D, EXOC6B, CNN3, UNC45A, CCDC181, PTGES2, ALLC, MB21D2, RRAS2, EHBP1, SAPCD1, ANKRD54, HORMAD2, INHBB, NUS1, NFYC, BBC3, FCGR3A, LCN15, C5orf63, PCDH12, TUBG2, VCX3B, ABR, CNOT6, RCAN1, ASAP3, CTHRC1, SNAPC2, FCRL6, SLC10A4, ATP2B2, CXorf51B, TAGLN2, YDJC, PRR23C, CIMIP2C, GCSAML, SPATS2, CRYGD, NCF1, CIART, EVX1, SERTAD4, PCDHB2, LIG1, DCHS2, NTM, DLG1, STAU2, RPL29, C2orf81, HLA-F, KRT85, TPRN, LDLRAD4, MAGEL2, TOMM7, FRRS1L, TMCC3, LAX1, EIF2AK2, DAW1, MRGBP, IRX4, HTT, BAIAP2, PNMA8B, GPN2, AMDHD2, IGF2, MAP3K7CL, PRR23B, CRYL1, CACNG7, S100A4, TRIM11, BCL9, CLIC3, TOGARAM2, DND1, MYADM, NR2C1, SSBP2, ANAPC15, TBC1D20, KASH5, ZXDC, GJA3, KAT6A, KIAA0513, LUZP1, TFAP2A, DNMT3L, GAGE2E, ANKLE1, NBPF9, DNPH1, TSPYL5, ZNF454, UGT2B4, TP53TG3D, SPINDOC, GALNT10, IL18R1, ZNF280D, RGPD3, ZNF621, CPEB4, CHRAC1, CMBL, CIZ1, PCF11, RNASEH1, STRA6, CXCR1, AADACL3, STN1, FERMT3, SYT2, SYCP2, PSD4, PDPK1, CLOCK, PEDS1, INHBA, LARP4B, SMU1, H2AB2, CECR2, PDZD7, QTRT1, CFAP410, WFDC5, SH2B3, PCDHA5, ZNF236, BRD1, PRAME, ZNF385A, RNF224, BAIAP2L1, HBA2, FAAP20, PIGU, RGPD5, PCDHGA5, ARHGEF1, RGPD8, RCN3, HEG1, CYB5R2, HERC2, CTXN1, ITGAD, SPATA31D4, TENM2, RTN2, ZNF585B, LAD1, CHL1, LY6H, PRR35, SPAG4, KCNE2, ZSCAN18, PTPN9, FTL, LEFTY2, CHMP4B, RPL3, ZBTB22, MAGEF1, SLC35E3, APCDD1, CDH4, C3orf62, ABRA, PRIM1, FOXO1, TMEM190, BTBD1, RTRAF, TDRD5, IFNGR1, SH3GLB1, DEMA1, POTEJ, TULP2, KCNG2, ASMTL, AFMID, STEAP3, SENP3, PRR20D, DMRTB1, PLEK2, CPO, CILP2, ZGLP1, INS-IGF2, WWP1, DEFB103B, C1orf167, PARP1, FNTB, PNRC1, VDAC1, SHISA7, ARID5B, KIAA1549, PTPN20, ELANE, DAZ3, RNF225, ZNF717, ZNF83, TMEM39B, MRPS12, TMEM121B, PCDHA6, SPDYE2B, CYP4F22, KRTAP2-4, FZR1, ZNF556, ACP5, OR2A1, ZPBP, TLNRD1, KCNK15, MARCHF1, WDHD1, CRHR1, WNT2B, PCDHA7, RPS27, GNAS, HSPA12B, MBD3L3, RBFA, GPR180, MSLN, ISM2, POLR3A, RRP12, SYT13, H2AB3, LTBP4, HEMGN, MRPL53, GJB1, OPN1LW, RIPPLY3, CTSF, MT1M, PCDHA8, SH2D3C, FAM156B, GARIN5A, MAGEA4, ABCD4, ZNF239, ARL17B, IPO9, DSEL, FNDC11, KCNG1, DHH, IHO1, OMD, KMT2C, BHLHA9, CDH22, P4HA3, GFPT1, CRACD, OR11A1, NCBP2, NACC2, DUSP22, PKP3, MGAT1, LRRC4B, BHLHE40, ZSCAN1, ZFP3, CACNA1B, ARHGEF10L, GBA1, PRKD2, KCNAB3, C19orf84, TGFBR2, PRSS33, SORBS3, DEUP1, PLA2G10, UBE2J1, STARD13, RTN1, MST1R, BPIFB4, GID8, DAGLA, GEM, DDX27, INPP5A, HSPA9, CCDC178, TACSTD2, C5AR2, UBAP1L, SPHKAP, SEMA3C, PARVB, MYMK, FOXD4L1, GPR161, EXOSC3, SPANXB1, ZNF550, CIC, CDSN, CPNE9, HHLA2, ZNF875, EIF3D, SIX5, LCN9, KCNN4, TEAD2, MSL2, LYPD5, SLC18B1, ASPG, SYNGR1, GPR37L1, DNAJA4, GOSR2, PCDHB3, BAHCC1, FOXN4, ETNK1, SPACA3, GAGE8, ZMYND10, SEC13, CD22, PGA4, MIDN, CNOT6L, LARS1, UBQLN4, RBM34, CLDN3, IVNS1ABP, MAP7, TNNI3, RELB, TAMALIN, MRPL48, TBX5, KLF10, MLKL, DPM3, SOX12, DPYD, SLC22A9, SLC45A4, ZBTB39, NOL4L, DCTPP1, OR11G2, ICAM2, NBPF15, COL6A2, ZBTB20, ENDOU, KPNA4, SCN4B, ARHGEF11, CLXN, COPS3, ACTA1, LBX2, MMP23B, POLR2J3, FKBP1B, MFSD1, COL16A1, CPT1B, STRC, TCF7L2, ZCCHC14, PCDHGB7, HOXA7, DMPK, PCDHGB5, ALPK3, PLPPR2, PLK2, C22orf15, SIRT1, MICALL2, TNFRSF10B, ABRAXAS1, LRRC34, SLC9C2, PROCA1, ARL17A, ABCA3, PRRX2, RMND1, PGM2, CTSH, CHRM5, ZNF469, CWF19L1, COX7A1, C1QTNF9B, ARRDC1, PRAMEF6, TNFRSF1B, EPHB1, HDGFL2, CFB, CRCP, MYL12A, MYO1C, GLYATL2, ZNF362, SLC15A3, SSR2, BBIP1, RLN2, CST3, CELF2, SLC12A4, TULP1, MED6, STXBP1, PTPRG, GPSM1, RC3H1, SRMS, COTL1, SLC4A2, ST8SIA3, HSF5, CBS, POTEE, GOLGA8A, PPP2R2C, THUMPD2, HKDC1, THRAP3, FADS1, DNAJC22, ZBED3, GOLGA6C, HGFAC, GNAL, RPL17, CDY2A, LRTM1, SCRT1, FRAT1, NR1D2, GLTP, CAPN2, RIPOR3, SLC6A4, ZNF667, NME8, MTFR1, GOLGA6D, ARID3B, TMEM38B, KCNC3, TBX4, PRR13, CHUK, GRWD1, MEP1A, PEX5, LINS1, CIMAP1A, TCF4, SLC38A2, CCNY, JDP2, CERCAM, NOS3, SLC35D3, RXFP3, TCERG1L, SLX1B, ATP6V1C1, SLC17A9, ZNF829, PDE8B, KRTAP5-8, RUNX3, PALLD, GPR75, TCN1, REX1BD, FKBP11, STIP1, C14orf93, RERE, TUBA1C, ZFP41, PRLHR, ALOX15B, MYH14, LPAR6, DEK, CATSPERE, PLD6, BCL6B, SLC25A2, CRIPTO, PKP1, SLAMF8, DEFA1B, CPNE7, JADE2, NME4, ACSM5, ZNF470, ANO5, HNMT, PRSS3, NADK, SMIM24, ASTL, GPR75-ASB3, CREB3L2, SP1, CHCHD4, FASTKD1, CLTCL1, MAPK10, NCOR2, DGKH, PLTP, PNLIPRP3, DOCK2, PRKAR1B, BANK1, LRRC37A, OR2A42, ALDH2, FLOT2, ADH7, MYL2, NDNF, UCP1, ANKRD7, YPEL2, CTCFL, ABI3, GARIN5B, MICA, ALKBH4, UGT3A2, ZBTB35, SMAP2, GAGE2D, FFAR1, PMS2, CHTF8, PCDHB10, GNAI2, TDRD9, ADAP2, SAE1, AXL, LDHA, CTH, ARL2, DLK2, UBA7, PNOC, TAOK3, NR1H2, H4C14, NLGN2, RNF19B, PIK3R4, RASGEF1C, SPACDR, CACNG8, TSPY4, PPIAL4G, HOXD4, KRTAP10-5, P2RY14, DYNLT1, NRIP1, SLC12A5, BRMS1L, SCAND1, RBMY1J, DENND10, ACVR1B, CABP2, MAMSTR, SLCO5A1, USP17L29, ASCL3, RLIG1, CDKN3, SH3PXD2B, BLTP2, GOLGA6L4, DAZ1, ATP2C2, OR2A4, CYP2E1, NPDC1, RIMBP3B, HMOX1, KNG1, CBFA2T2, ZNF653, ZAR1, PAPSS2, IL27, ZNF70, EFHD2, SUCLA2, NXNL2, AMBRA1, LIPE, MLLT3, ALDH3B2, NPIPB3, LCK, LAG3, FAM161B, ANKRD36, OR8B4, CDS2, PPIAL4C, NPAS3, B3GALNT1, ADA, SMIM17, TPSAB1, SLC6A9, PLEKHG6, MTG2, GALNT5, ANO7, TMPO, USP17L25, PXDN, SCAI, NOC2L, PAX7, HSPA4L, DCDC2, DGLUCY, TBCD, PHPT1, CREBBP, CBLL1, TSPO, MRM3, ANKRD30B, ODAD1, KHSRP, DSG1, FAM222B, SLC1A4, TMCC2, S100P, ME2, CPE, RAB4A, ADCK5, ZNF48, BRPF1, PCDHGC3, CBLN2, CCDC85B, TLN2, ITPRIP, RBMY1D, POLR2A, TRIM64, KMO, TRPV2, MUC17, KLHL3, NUTM2B, BOLA2, FKBP8, PLEKHH3, PCDHGA12, SPINK2, DNMT3B, DAP, EIF4E, TMEM278, TBPL2, MMP9, EPHA1, SLC2A3, KLHL26, SMIM43, TSPY10, PCDHA4, KIFBP, PTGER1, SMAD3, TNFRSF4, RASA4, ASB2, PRPSAP2, RXRA, NDUFAF1, SULT1A4, DEFB103A, HTR4, PCDHB8, SH3BP2, USP4, ADM5, FOXF2, RARRES2, SLC27A1, ISG15, TPM3, HSPBP1, U2AF1, MIPOL1, NLRP6, PEDS1-UBE2V1, NOTO, GSTA2, LRRC47, ABCC3, PRR20A, HSPA2, BPGM, MMP17, ZFHX4, PPT1, MCAM, TSPY3, HOXB2, LCN10, CD8A, INS, LY6E, ACKR3, HLA-DMB, IMPG2, GLI3, SLC39A4, RGSL1, CDR2, TRAPPC6B, CSF1, TTC28, CTAGE4, NR1I3, DPP6, MRTFA, PRSS50, CATSPER2, CIAPIN1, RFX3, USP18, UBE2E1, PRSS23, ATP4A, TMEM74, C20orf96, KCNQ1, CAPG, SRSF6, GCNT3, PXK, ARHGEF33, RPL23, OSGIN1, DORIP1, SSX2IP, ANKMY1, CTAGE6, GTF2H2, GASK1B, OBP2A, ZNF93, PLAGL1, CERKL, INPP4A, RABIF, COLEC11, PLIN3, HID1, TLK1, CCHCR1, KCTD10, LTBR, ZSWIM8, DCTN6, MRPL23, RABEP2, PLEC, DEFB4A, RFK, UBE2L3, EEF1E1, RBM44, DCDC2C, NCR2, HDHD5, KCNJ10, PNPO, GMEB1, CFDP1, ANKRD62, RBMY1E, ZNF385C, GP1BA, FCHO2, ZNG1F, PLCXD1, EYA3, ARMC8, GATD1, CXCL5, TSPY2, PSME4, KLF4, CCDC177, GOLGA6A, CCDC166, ZNF560, PRCC, PCDHB13, SCFD2, KREMEN1, CYP27C1, SYK, DYNLRB1, PCDHB4, RASSF10, RIOK3, CAMK2N1, SAMD4B, LYNX1, INHBE, NAP1L4, TUBGCP3, HDLBP, TPTE, MGAT4B, PITPNM2, SPTBN2, FBXO27, XAGE1B, ARL1, GPR65, MUC5B, GNG8, CLDN25, MCUR1, MOBP, KLC1, FBXO24, OVOL2, CXorf51A, CHRNE, SPEG, TADA2A, PHKG2, BAZ2A, BROX, ANKUB1, PRKCG, TRIP6, SHCBP1L, ACSM6, FKTN, TMBIM4, GOLGA6L9, KLF11, CTRB2, KIR2DS4, CFC1B, DES, STOM, SPDYE2, LSP1, FAM219A, RMDN2, FAM78B, SELENBP1, NF1, EMP3, COASY, MECOM, BOD1L2, DMC1, CCDC12, TIMCC, ASH1L, UBL7, ANAPC11, SCAF11, SIGLEC15, IL17D, KCNA2, LTBP2, TMEM200C, FKRP, PCDHA12, B4GALT1, MLST8, LINGO1, OR2Y1, DOK4, TP53TG3B, ESYT1, SF3B6, USP17L24, ABCB10, PCDHB6, TWSG1, POLR2M, ACRBP, SERPINE2, USP17L30, SRPK2, SUMO3, USP17L5, SYT15, EPS8L1, KLHDC4, C17orf107, VNN2, MRPL52, TP53I3, MBD3L5, RGS9, OST4, ELOVL3, MINAR1, LAT, GSTM2, RABGGTB, POLR2J, TTC33, GUSB, CTRC, ZHX2, SRGAP3, DEFA1, NKD1, PCDHA1, PHC2, ZNF114, DAZ4, ZNF567, POU2F3, SLITRK4, EED, GID4, NSUN7, GALC, B4GALT4, GRID2IP, EIF3C, SLC22A16, SOX10, ZFP36L1, PDCD7, MXD4, NINJ2, RASA2, PFN3, GLI4, PRPF39, SPMAP2, NPR2, TRABD, SLC17A7, FAM169A, MXRA8, HGH1, SNTA1, PITRM1, RAB14, C16orf78, SLC30A6, LIMS3, PPIP5K1, GAPDHS, DLGAP4, BOLA2B, SNAI1, PRDM15, CWC25, RANBP17, ACTL10, MRPL49, ZNF18, TNMD, KRT7, PIK3R5, MINK1, KIAA0930, NMUR2, ZNF677, CA11, SLC2A11, HCK, TSSK4, P2RX3, FREM1, ANKS6, ZNF718, KRT83, BCL9L, TNNT1, MAX, XG, PIWIL2, DNAH9, ANKRD27, RBMY1B, PCDHB5, ATG16L1, AMY1A, ZNF471, ARHGEF15, C2orf78, AMH, ARF6, STMN3, C5orf52, MRGPRX4, PSPN, UBTD1, WDR86, DLX1, TRIM17, MEAF6, RPS12, CCR10, LIG4, NAP1L5, EGLN2, ADAMTS16, CTTN, S100A5, OR52H1, WBP2, BCAS3, MTRES1, DAGLB, MAPK3, RHBDL2, CST7, MAPK1IP1L, TESMIN, ZBTB7B, DBF4B, GPR25, PRAMEF17, ZNF516, EID3, RFX4, PCOLCE, GPCPD1, ZFYVE28, PRRT1, ETV2, DDX31, RPS27A, TTK, GNA12, ROCK2, H2AC16, CDC16, H1-3, EPHX3, CIB4, LRRC24, KCNJ14, FAM86B1, SPAG11B, CHD6, RAP1GDS1, GPN3, SMARCD3, NACAD, SPO11, TRIML2, LY6G5C, POLR2J2, DRD4, PCBP2, ADTRP, KCNK7, AJM1, EVA1A, NANOS1, GNRH2, GCNT2, ACSBG2, COL7A1, INPP5E, HSPB3, PDE4D, TNS2, POU2AF1, KCNAB2, NUTM2A, LRRC37A2, LMNA, ZNF575, CGAS, TNFAIP2, ZNF665, BCAR1, DDTL, CBL, BRCA1, VCY1B, ZNF283, TRIM73, ATP1B2, MOSMO, CHP1, RNF130, CLUH, CSRNP2, ECHS1, VMO1, DSTYK, PPP3R2, RIOX2, SIX4, TSSK3, ENTPD8, CYREN, OR5AU1, FGF1, CRCT1, FAM228A, RBP7, GLS2, KCNMB3, EAF1, MAGEB2, RPS6KA2, TP53TG3C, ECSCR, KCNK2, ATP9B, GDPD4, RPL17-C18orf32, LYSMD2, STC1, CERS3, LCNL1, USP8, OR2M2, USP17L28, PDILT, IPO8, PRR20C, CHCHD1, SLC27A5, PCDHB11, ADSS1, TTC23L, ZNF540, ZPBP2, RFPL4B, ZNF580, IFT80, TFG, PAXX, RASA4B, TBC1D5, HEXA, KCNE3, SULT1A3, SERTAD1, KIAA0232, DENND2D, TPD52L1, SLC14A2, TDRD6, AGER, SETD1A, TSPY1, DPEP1, CKMT2, CELA1, CDHR2, CSH2, RIMBP3, STX1B, SPINT2, AMN, CAMKK2, KRTAP2-3, COMTD1, PLBD1, PRAP1, TCP11, PAPOLA, CTDSPL, WDR6, SLC16A4, MBD3L4, ASRGL1, SLFNL1, TMEM179, MYPN, CHD1, ITGA7, POTEF, NFRKB, PDXDC1, SNX16, GPR83, CLCNKB, CD164L2, ANPEP, ANKRD65, DOK3, CSNK2A1, HSPG2, GPRC5B, CORO1C, MGST3, NEU4, SULF1, TTR, ZNF585A, EBPL, PPARGC1B, IKBKB, PLA2G4F, CTNNA2, USP17L19, C1orf159, ZSCAN20, PFKFB4, USP17L26, CCDC42, FAM24B, DDI2, JAKMIP3, PPIAL4A, LSG1, PSG4, PCDHB12, ALKAL2, ANKRD11, FAM9B, SHANK3, AAMDC, CAV1, CELF5, TSPY8, UBB, MRGPRF, IFT81, SMTN, EPOP, PABPC3, JRK, RBIS, HNRNPF, TXN2, COL3A1, YJEFN3, NGFR, SNAPC4, PTGR1, PIWIL1, SDSL, GNAI3, C1QL2, WWP2, CDC42EP3, SPON2, SEC16A, ALKBH7, TAFA5, CBR1, GPNMB, PRSS21, HYAL2, LHB, H2AB1, KCNA5, GNG10, OTOP1, SLC2A14, CPEB1, PCDHGB2, CYB561A3, RBMY1F, KLHL40, PLAU, NSF, SLC25A6, DIMT1, PRPF31, SPDYE6, VRTN, CDC50B, NPIPA1, LY6K, AMIGO3, ADORA2A, TMOD4, ADAM11, SOWAHA, DERL2, SPATA6, GOLGA6B, TRIM58, FES, LYRM1, RPS17, TPSG1, CDIP1, PPP1R3B, ADAT1, KISS1R, IGFL2, ZNF433, MRPL54, SLC45A1, HRCT1, GTF2IRD1, NCKIPSD, OXT, CARD11, NHERF2, KHDRBS1, PCDHA10, XPO4, GNAQ, GUCY2D, KIR2DL1, CYP26B1, GRB2, RDM1, SPDYE3, GSDMD, ALKBH6, DPH1, MUC1, TMEM72, RBMXL2, NBPF8, CBLN4, HPCAL1, USO1, ZYX, PFKP, MSH6, SLX4IP, SDR42E1, ARHGEF35, OR1J1, MARCHF11, COL9A1, FAM180A, ZDHHC7, PCDHB7, DACH1, GDF3, ZNF682, PPP1R9B, BCL2L12, CES3, NPIPB5, PELP1, KHDC1, RTL10, GDF15, CDCP1, PLA2R1, RAB3B, SPRN, UGT8, QNG1, RASL12, CCDC24, TMEM88, WFDC3, NOM1, CCDC134, CCK, TGFB1I1, CCDC51, ZNF329, PRR20E, ZNF311, HAS1, ATP5MC3, PCDHGA11, GLG1, KCNH2, OR2A7, HSPB6, CLEC18B, DSN1, ARHGAP44, PRR20B, UBE2V2, SLC5A5, FCGR2C, UTS2R, ABLIM1, VPS25, ATF5, H4C15, SLC3A2, RSL24D1, ZNF843, DGKD, ZNG1E, MAP3K6, ARHGEF5, FAM89A, HIP1, FAM76A, LHX9, PCCB, TP53TG3, RNF212, ZAN, DPH6, ORAI3, AVIL, ST6GALNAC6, ZNF627, SLITRK1, CD177, TDRD12, TSTD2, GSG1, CGB7, AIRE, RNF217, CHRNB1, METTL25
